Source: Rummagene, which extracts columns of genes from supplementary tables. Genes are given as human symbols even where the study used another organism, and not in the table's order.

Genes (2320): GPN2, P2RY14, UGGT2, TXLNG, PDE3A, AMOT, ARNT2, CARTPT, GPRIN1, SLC5A7, ACE, MICALL1, OR51D1, AFAP1L2, TANGO6, SAMHD1, ZNF629, SEC23B, IL17RC, MPP1, SLC23A3, ENPP7, QSOX2, HRC, CNNM4, ADARB2, NEURL3, PRKD2, CABP5, SPAG17, RGS22, KCNK4, CACNA1B, SON, RXFP3, ZNF717, MUC5AC, TCF7, DYRK1A, AP3B1, TMPRSS2, GPR55, PPM1H, CATSPERG, PRXL2B, KIFC1, CARD11, SRRM4, KRTAP24-1, HOXC10, UMODL1, IL1RN, FSTL4, AKIP1, DLAT, TTC8, CCDC82, DMGDH, NUBP2, ATP6V0E1, BAHCC1, CSNK1G2, PCM1, MFAP2, GSTCD, ZNF598, CES5A, DUOX1, TNRC6C, EGR4, RILPL1, SALL3, TMEM50A, HYCC1, KLHL42, LPIN3, RTKN2, RAB42, NBEAL2, QRICH2, CNKSR3, HLA-DQB2, SLC22A1, PKP3, RIPK3, MT-ND4L, HIF1A, ELOVL3, POLR1G, CD19, PPP1R37, EME2, PTDSS2, FAM120B, PLIN1, HAVCR2, NALF2, KCNAB3, ZNF341, RTP2, ABL2, KCNV2, SDK1, GDPD4, BTBD7, LCN9, YIPF3, HTR1A, BNC2, CAMKV, TXNDC16, PTPN13, RELB, SLC19A3, SECISBP2, ZNF638, PEDS1, IL2RG, EDIL3, RAB27A, LRCH1, LMO3, INTS15, MACF1, C5orf15, CTNND1, ZFYVE16, ERAP2, DVL1, IL18RAP, TPO, SHFL, MED7, RBM45, RAB33A, LRRC2, ADAMTS18, SERPINE1, TTC21A, RSPH3, ANKRD42, RAB20, SMTNL2, MYCBP2, PLEKHB1, TTC9, PDE4A, CDH22, GOLGA5, CA13, YJU2B, CCM2L, COP1, MIGA2, PKD1, WRN, SCG2, CPXCR1, BRAT1, PPP1R2C, SCARB1, SMC2, LRRIQ3, TPRN, SEL1L2, VSIG4, ELSPBP1, POGLUT1, LHX8, IRS1, XRN1, FBXL14, SNAPC4, ESR1, ZNF746, RAMP1, BUD13, TMC4, RAB32, PADI4, GHDC, MUC20, NFRKB, NOTCH3, MAPK4, MED9, TMEM52, NAA16, HDAC6, RPUSD4, HACD2, FANCE, FER1L6, GNAT3, TUBGCP3, PPFIA2, DBN1, CCDC197, CDCP1, ZP1, COPA, TRIML2, TYK2, USP44, MELTF, TPP1, KCNH4, MTHFSD, TP53BP2, PMPCA, HAPLN2, PPIL4, STAM, TPCN2, ROGDI, CD86, ABCA4, OCRL, GALNT16, C9orf85, RNPEP, SRD5A3, SNAP29, POPDC2, JPH2, AKAP17A, ZNF503, TNIP2, DNAI7, ARHGEF19, PDK2, OR4K2, ERCC4, DACT2, DNAJC3, SEL1L, ERCC6L, SHANK3, C11orf16, RBCK1, RAPSN, GAREM1, C1QL1, CPZ, CLNK, CHD6, TBX2, NWD1, PLXNB2, TRIM8, NRP1, SIGLEC15, C12orf43, ARHGEF37, HECTD1, F5, SLITRK5, ZAP70, RYR2, LMAN2, RPGRIP1L, SAMD4B, SOX10, ABTB3, CST9L, PCLO, ARHGEF28, TBC1D2, ALDH4A1, MANBA, PTGER2, MSH4, ZNF621, RPL10A, DNAAF5, TTC3, ASB7, WNK2, ZNF569, SIRT2, FAAP100, SPP2, ADGRG1, MRPS18B, LRRK1, CNPPD1, SRRM3, FBRSL1, COCH, COQ8A, KLHL40, ARIH1, HOXD13, ATP6V1C2, TRAP1, POLE, OR9A2, SH3TC2, SWT1, MYH13, ZFYVE9, GRIK3, PLEC, MXRA5, SLC12A5, ZNF846, AKAP8, ADAM11, LTBP3, IGHMBP2, CCDC112, PRR7, DIPK1A, MAP10, ATP2A3, RERE, REEP3, TNRC6A, NKX2-1, HOXD9, FGD5, INPP5B, CLPP, DNMBP, ERMN, GEMIN4, SLC22A10, MYO3A, GLB1, TMEM266, ELP2, MARK4, ARGFX, OSBP, RIC8B, CRHBP, CACNA1A, VPS13A, C2CD3, TTLL7, RASAL1, C2orf81, RNF213, LRIT1, ARHGAP20, GPI, CEP164, CDHR5, SERPINA7, ATP1A2, MYOG, HOXB2, MTR, ADGRG6, MEN1, USP28, MTMR8, ITGB4, SHANK2, ABCB7, PTPRM, COL7A1, ANKRD13D, OR13D1, OPLAH, DHX15, RNF169, QSOX1, GALC, CTH, GNS, TUT4, TMEM126A, CDCA7, PLCB2, ZNF473, GGA2, SMYD1, MAGI1, YJEFN3, RAD54L, MEOX2, MAP3K4, ARHGAP12, IRF2BPL, EMILIN1, SLC10A1, ARAP3, DOT1L, GOLM1, NTN4, SLC43A2, URB2, PLA2G4F, UGCG, TAFA3, LAMC3, EVPL, TYRP1, ERCC6, TTC17, NAV1, FYCO1, UBR3, NLRP5, AGMO, CAPN8, CLIP2, RAB11FIP1, NEFM, SIPA1, EXTL1, RNF145, MCOLN1, TULP2, GBGT1, SFI1, INTS1, ADCY3, BNIP5, ZNF2, ARAP1, WFS1, TMPRSS3, PRADC1, SLC9C2, STON2, IZUMO2, IDUA, TACC2, ZNF219, DSTYK, RPGRIP1, KNOP1, SLC45A1, BLOC1S5, CUBN, TMC6, PGR, ATP2B1, HNRNPA3, FANCI, STRA8, HSPB9, TMPRSS11B, RNFT2, CNTN6, MAN1A2, ZNF23, PEG10, RNF11, VGLL2, GRID2IP, TEPSIN, STAC2, TADA2B, TNFRSF13B, METRN, ADCY5, CGA, NR3C1, GPR151, ABCC3, PAX9, MICU3, LRRC26, OTOL1, FYB2, SLAMF9, SLC38A10, TMEM81, COL5A1, SAXO4, PPL, NCOR1, IGSF3, CFAP141, ESPL1, MDC1, IL40, PDE3B, MTCH2, ST3GAL6, CTLA4, B3GNT5, FAM185A, SHF, UBE2Q2, TEFM, CLPTM1, UBP1, HELLS, HYDIN, TRPC1, KLC3, HAGH, NEIL3, MESD, CHGB, TMEM214, HRH2, COL6A6, RIMBP2, TEX26, DIAPH2, RNF7, COL16A1, DHH, GPR119, ZNF512B, LRCH4, LMNB1, HDAC10, RPS19, SLC13A1, UTRN, BAZ2B, RFC4, ATP2A2, TBC1D19, CDH12, LPO, NAT10, USHBP1, LIMD1, UFL1, PLIN3, CDS1, DENND4B, MROH2A, RANBP2, CEP57, SLC66A2, PLAUR, USP24, DDX60L, CSTF2, PTPN18, ZBED2, LIPE, TRPM6, ZNF592, ZNF532, TKFC, DDX24, ZAN, TAF6L, SGO1, PLA2G3, TBC1D32, PLEKHG2, FCGRT, SAMD9L, EPDR1, EPB41L4B, PAXIP1, FASTK, LIPC, OR1N1, DACT3, PATL1, SYNRG, MCM3AP, F7, LENG9, SYT7, NUPR2, ATR, ZBTB7B, TMEM270, KCNH2, CRYBA2, AKAP12, HAPSTR1, ARPC5, ZNF510, GTPBP4, SLC67A2, GJA9, WDR74, TRANK1, CDON, PTPRQ, KIF19, SEZ6, UTP4, ASPG, TIGD3, TIMM13, AURKC, SLC26A4, MEGF11, SHROOM4, NUP210L, FAM114A2, MAFB, GLYCTK, LRFN5, ALDH8A1, STXBP5L, USE1, C19orf44, ZPBP2, SLC22A12, PTF1A, KCP, DTX2, RALGPS1, SEC16A, PCDHGB4, SURF2, SLC17A4, TSPAN3, RASA1, CYC1, KIAA0319L, ZNF556, SGO2, PRUNE2, PHC2, TMIGD2, RABGAP1, GSE1, CSPG4, MAP3K1, HSPG2, HS3ST3A1, POLA1, PTPN21, DALRD3, ZBTB45, CMTR2, LRP3, PLEKHA5, EMILIN3, MIDEAS, CCDC40, TNS1, SPMIP6, KL, SFTPC, ITGA2, CNPY1, ERBIN, DUSP6, SLC25A22, KRT72, TMEM130, JAK3, NRCAM, FBXL16, DENND5B, PRTFDC1, HDHD3, CUZD1, FAT2, SH2D3C, BCLAF1, SPHKAP, IL20RA, CEP104, EGF, NOTCH1, FAM184B, TRPC4AP, C2orf69, TRAF5, SERPINA5, CKAP5, TXK, PPIG, ZNF326, VAV2, THSD7A, AIRE, SIVA1, DBH, CD82, RAN, LRCH2, PDX1, CCDC88A, FRMD7, FAT3, EMILIN2, OMA1, PYROXD1, TM2D3, PIK3C2G, VPS13D, CAST, TEDC1, MROH8, SLC6A2, PLEKHM1, KIAA1549, FKBP7, SPRED2, CCDC39, CCDC146, APCDD1L, PPP4R3B, SLC16A14, PKD2, PREX2, NAT9, TRIM43, PLK1, SLC30A4, VCPKMT, TFAP4, UPF2, MYO5C, MECR, LRP8, NKAP, CFAP45, CIAO2A, SERPINI1, SYNE3, TECPR1, ZBP1, DSG3, TMEM17, OR56A3, NPC1L1, FLII, CCT8, KCTD5, RPS6KA4, UBE3C, ADAM33, NAPSA, INTS6L, RASEF, KMT2A, ABHD18, TRADD, COG7, TYSND1, ADPGK, MIPOL1, INA, EEF1A2, CDKN2A, B3GNT6, DMXL2, HECW1, ABCA13, FAM227A, GRK5, VPS9D1, SLC19A1, NPAS2, FHDC1, CD74, RP1L1, IRF9, KLK15, ORAI1, ZNF366, KEAP1, GLIS2, BOD1L1, TCF25, ASB16, PANK2, EMC9, CPM, GRIN3A, DNAAF9, LRRC43, HTRA4, ERGIC3, EIF3G, CFAP410, POLR1C, SYCP2, HSDL1, DNAI3, ROPN1L, AADACL2, TRIO, HDGF, GRIN1, ZNF862, NETO1, ZNF648, RANBP17, SUN2, IARS2, ERGIC2, CSMD1, WIF1, APOB, ENDOD1, SLC45A2, KRT75, DNASE1, PUS7, SNX14, EP400, KRT40, AMFR, FOXA3, FAAH, RECQL, NOTUM, GRM1, LHPP, URB1, FBLIM1, MTRR, APBB1IP, ACAP3, SEMA4B, ASCC1, ZC3HAV1, CLDN15, POP4, WDPCP, SORBS3, RCSD1, POMGNT1, METTL16, NCF1, IQGAP3, NRDE2, DST, CNGA3, CCDC107, PTBP1, SMAD6, MRPS28, PYCR3, BPTF, MYH7B, ADD1, KIF5A, POF1B, CEP170B, ABHD17A, FAT4, LRRC15, ACO1, LUC7L3, CIITA, NARS1, ZYX, CLIP1, SGMS2, PROP1, ENOSF1, TRIM33, HMCN2, OPRD1, SPTB, PCARE, FGFR4, CDH1, TBC1D9, RFT1, MKNK2, SYNE4, NAPRT, NAGPA, TARBP1, DMAC2L, LAMC1, NUDCD3, OR2W1, ODR4, RAB8B, SEMA4F, SERPINI2, SYPL1, KLHDC9, PLCD3, SIDT1, FIRRM, POMT2, KDM4B, LCT, SLC26A2, DSG2, NFE2L2, SOX6, NOC4L, MAD2L1BP, PLEKHG3, GDF7, KRT77, SLC44A1, ADAM19, STIL, TRAPPC11, KIF26B, PPP1R26, ABCA3, ARSB, LAMA5, MAML3, FOXA2, WSCD2, OR4K5, RNF10, LBP, HIPK4, GTPBP3, ESPNL, SLC16A13, DDR1, PLCG2, NME8, KIF22, LRIG3, TCIRG1, ELAVL3, CDR2L, AP2B1, MBD6, SACK1G, PCDH19, ELP1, HMGCLL1, HERC3, TICAM1, CPNE1, DCUN1D3, HECTD3, MAP1A, NFAM1, ZACN, ADAM17, HTR7, CTCFL, IRAK3, HYKK, CAMSAP1, SVEP1, TNFRSF21, ANKRD23, FTO, TMEM145, CFAP47, TEKT2, C1QTNF8, PPP2R1B, FOXP4, DDX20, KRT84, PODN, SART1, PLXND1, ADRM1, NUP160, IL37, SMPD3, PSMD3, OTP, NAIF1, VPS13B, GTPBP10, SELPLG, GABRP, ETV4, FLT3, PDE9A, BCO1, PLA2G2C, PPTC7, EDA, MLH1, SOX30, ZNF26, PPP1R21, ITGAD, SUMO4, CCDC88C, LONRF3, APOBR, ADAM32, OR9G4, COL1A1, NSUN5, CCDC89, ZBTB49, HGSNAT, GPLD1, MGMT, SPAG1, RHOQ, CIB1, EXPH5, LARGE2, KLHL17, ADCK5, FBN2, RSPH6A, SLC19A2, TREM1, TBC1D16, ARHGAP22, CEL, ITPR2, NBR1, WDR27, LIG4, TMCO4, TBC1D12, IRX2, ATP13A3, BTBD19, FOXH1, CDC37, C16orf78, SLC60A1, DDX28, ZDHHC1, CCDC88B, STT3B, CAPN1, DOCK8, SPATA7, ETHE1, SLC23A1, GRM6, RUFY4, TATDN1, ENPEP, CAPN5, TCHP, TMEM141, SPNS2, EXOC8, VWA5B1, PCNT, MRPS26, NPC1, NTAN1, MAP4K5, SIX6, YIPF2, ABHD6, PSAPL1, KCNK17, MOCS3, TTL, IGSF9B, ADGRV1, PLK4, FBXO46, HTRA3, LAMP2, PCDHB1, OVGP1, DIAPH3, ARMC2, NABP1, ACE2, LCN1, SLC25A45, CENPK, TMEM82, KCNA7, JPH3, GEMIN5, CCDC66, CTF1, SLC34A1, TAS1R1, OPN4, CD83, NRAP, SNTB1, ARAP2, BMP1, GBP5, CENPF, ENTPD2, OR2B2, SIGIRR, GSDMD, ANKAR, NUDT4, MAMLD1, CIMAP1B, PCDHB7, TNFRSF25, SOWAHA, LAG3, CASS4, GGACT, OR3A1, SLC38A1, FAM20A, ZNF514, SPSB4, ZCCHC4, LONP1, AGA, MED22, LVRN, PPP1R13L, WWTR1, C12orf56, PAPOLG, TCAP, MPHOSPH9, DLK1, CNTN2, RGS12, LPCAT3, TUFT1, PRMT9, ARHGAP26, NOD1, MTSS2, MBLAC1, SLC8A2, KLHDC10, CAND1, CLPX, MICAL2, DHX33, AUTS2, NIPA1, C6orf89, ODAD4, ARID1A, CMKLR1, MRE11, NWD2, EPC2, TNFAIP2, NCOR2, NTRK1, E2F4, TSEN2, IFIT5, NIBAN2, BRF2, CYCS, AQP3, XRCC2, FBXL13, STAMBPL1, FITM1, SAMD15, SPAG16, DNAH7, OR13J1, MAML1, CARD14, LRFN1, KCNN1, BRIP1, KAT2A, TRMT44, B4GALNT4, XCR1, GNPTG, KRT76, ADAMTS4, ATP4A, ZNF212, EHMT1, AVPR1A, PTPRO, USP36, DRC11, LRRC8E, RAI14, SEC16B, PGAP4, AOC2, RANBP9, PSMB11, RXYLT1, BRDT, FHIP2A, IRAK1, CD37, DUSP8, PYY, ZNF496, IQCE, CACNA1D, PREB, CCDC187, PARG, AKAP6, RILP, ABCA2, SYNJ1, CAMKK2, MAPK9, LPAR4, TBXT, POMP, FLAD1, MYO1H, FAM53B, PEX16, FGFRL1, MALSU1, ATP6V1G1, DICER1, SDS, RELN, ZNF280D, KHDRBS3, SATB1, VWA8, KCNJ5, CDHR4, BIRC6, GBX2, CA12, NEO1, TCTN2, KNDC1, DDX52, OR10Q1, NUP210, MPL, CHRNA2, TKTL2, RP1, MYH15, CNR1, PDLIM7, ANO2, KIAA1755, COL18A1, FMNL1, FES, REV1, NIBAN3, TBX4, SMTN, SOX9, ART5, SNTB2, ZSCAN30, PTPN5, FSCN1, PGLS, COG5, RASGRP1, FOXP3, MMS19, SFSWAP, NUCLEOLIN, DNM1, KRABD3, CHP2, KIF26A, SMARCA2, BAX, PRR11, DBP, OR4K13, ATP8B2, IGF2, TRIOBP, KIF13B, CIMIP4, CCT2, FBXL22, AP1M1, SLC25A29, KLHL23, ASTE1, XPR1, PSPN, CSMD3, WNT9A, ABCF1, UCK2, SLC16A12, PLCH1, NPFFR1, CACNA1I, CHRM5, BRIX1, HEXB, COL26A1, TXNDC11, LRRCC1, GCM2, ADAMTS3, PSMD7, ASCL3, TDRD1, JAKMIP3, OR51B6, OLFM1, PLD2, ZNF394, RPL8, TGFBR1, ZMYND15, ZBTB40, AGBL2, AFAP1L1, OLIG3, LPAR3, ADAMTS17, NKX2-5, ITFG1, RASSF1, NUP155, SREBF1, PDZD2, HGH1, FGA, GBP6, XRN2, SH3BP1, MST1R, BOP1, CLTB, ADGRD2, ARHGEF11, NPFFR2, EPHA5, GREM1, MYO15A, RAPGEF5, DOK5, CD300LF, MCOLN2, WDR75, F10, NDUFAF5, TRIM67, SLC6A3, PSAT1, RELT, DHX37, MSANTD2, BUB1, MAGEE2, MT-ND6, DNAJC10, USPL1, OR51S1, ABCA8, CCDC3, DNAH10, SELP, OR4E2, C1orf54, RCC1L, CTTN, ZFHX4, ZNF75D, CAMK2B, OBSCN, TOMM34, RADIL, RELCH, GPR143, JMY, NLRP12, GLTP, SOST, MAST2, RRP1B, WAPL, CUL4A, IL36B, CROCC2, ADCY10, SLC26A5, INSM2, PLK3, CDH26, MANEAL, SULT2B1, AFAP1, TAF1C, EXOC3L1, PRIMPOL, HHIPL1, RWDD3, NEK1, SARDH, LLGL2, ZEB2, PRF1, BPI, RPP38, ADAMTS14, HSPA4, PAOX, SLC28A1, CCBE1, SSBP4, ADGRL1, HOXB8, PRSS50, USP19, CRACDL, EFR3B, EPHB1, FIP1L1, OR5AS1, ABCC2, PRCP, TTC4, VSIG1, FREM1, CLEC4F, ISL1, LRRN4, PARPBP, HSD17B14, TPPP, TTBK2, IFT57, PRKAG2, MLLT6, CDH20, OGFOD2, OR7D2, PNLDC1, ADCYAP1, MOXD1, DPP7, USP27X, ETNK2, LNP1, KIF24, GALR2, CAMSAP3, RIMOC1, THAP4, RYR1, SMARCB1, POLM, GRIK4, FKBP6, B4GALT6, KIF1A, NRXN2, PIGL, SH2B2, PHOX2B, ZNF239, LRRC9, M1AP, NUP54, SLC49A4, AKAP8L, ANKDD1A, DNAJC30, PTX4, BTNL2, THEMIS, WDR17, USP54, GGT7, CASZ1, ECEL1, ADAM28, CELSR1, PPP2R5B, ADAMDEC1, FBXO10, AGAP3, OGN, GPIHBP1, CHTF18, FSAF1, ZNF281, SPATA46, HMX2, COQ9, D2HGDH, ANO6, MYO5A, PLVAP, TBC1D17, DHX58, SLC2A10, TSC1, SLC16A4, PRKCB, SLC7A6, LDOC1, PAPLN, ACAP1, LRRC71, BCL2L12, NEK11, ACSS3, USP49, CELSR3, ASCL4, CFAP91, PRKCD, GJC1, VAT1, MAPK11, ARMH4, TAP1, AGAP2, WNK4, CAPRIN1, ASB14, FAT1, SYNM, ZWILCH, DCTN5, DCBLD1, RCOR1, NLRP13, DCLRE1A, INTS8, CYP2W1, KCNS1, EIF2AK3, PCDH1, KLHDC7B, PGM2L1, GLIPR1L1, CAPN15, LCLAT1, RSPH9, L1TD1, TMEM237, OPRK1, DHX30, PARP4, ICA1, NPAT, SCRIB, CAV2, RAD18, DUSP2, PHKA2, SLC15A3, TMEM132A, ANK2, DRC7, PCDH17, E2F2, PTPRZ1, KIF2C, DLGAP3, RIPPLY3, FREM3, PADI3, GIT2, KIRREL1, DEF6, DRD5, RAPGEF4, CHCHD1, TAAR2, UBXN6, LMO7, SYNCRIP, INF2, PTPN3, FRRS1, PKHD1L1, RFXAP, IQCN, IL17RB, SDK2, CTSZ, FER1L5, SPNS3, MIMS2, TRIM77, ZBTB46, OR51B5, THOP1, NBAS, SHROOM2, SIX5, ENPP3, TMC5, RASIP1, ACACB, TCOF1, MROH1, COL28A1, PMS1, TAOK2, SRGAP1, FRMD4A, CINP, NISCH, INTS12, KLF4, TTYH2, CENPM, SLC10A6, SLC10A4, MERTK, PCMTD2, CRTC2, PIEZO1, PTPRJ, UBTD1, ARL4C, COG4, KANK4, BNC1, ABLIM3, NOS3, PLBD2, A2M, UTP25, DRAM1, TATDN3, ESAM, SMO, KHDRBS1, OR6C70, TENM3, HELZ, PVR, VPS51, MEGF8, SNRK, GTF2H1, FMN2, CACNA1H, CCDC150, ATAT1, DEPDC5, MRPL28, ABCA6, GTPBP1, AHCTF1, GRIFIN, DIAPH1, DOP1A, WDR46, DEUP1, NOVA2, MYO1G, PIK3C2A, NPAS1, MRPS30, MAPT, PCDH8, CIZ1, PICALM, SHCBP1L, SCN4A, NDRG4, HUWE1, KLHL11, RTKN, FAM131B, KLHDC7A, IL10RA, CWH43, PSRC1, ZBTB32, FLT4, ABCB10, ORC3, SEMA5B, ALDH1L2, TRPC3, SLC34A2, PAK4, CHST4, OR4K14, CSPP1, LGI4, SRCIN1, FNBP4, LPAR1, UHRF2, POLD2, GH1, PRXL2C, PRR14, NR1I3, SYDE2, TMPRSS9, NYAP1, IL12A, ATP5ME, HHLA1, PLA2G6, OR8J2, ITPRID1, SH2D3A, SAC3D1, EXD1, COL4A2, PDCD2L, ITGA2B, LRRTM1, RALGAPA1, TMEM248, FSCN2, MYO18B, NPHS1, ARHGEF40, UBE2M, KCNH7, PHC1, HERC6, TLN1, IBTK, TNKS, PRKAB2, HJURP, MSH2, BCAN, PUM3, DSC1, JCAD, SLU7, EOMES, VPS39, RABGGTA, ASTL, STAT4, COPS7A, PTPDC1, KY, NCKAP5L, OLR1, EVC2, EIF2D, IL12RB2, LNX2, SLC12A2, ZMIZ2, NHERF1, ZZEF1, EHBP1, PDE4B, GPSM1, PSEN2, COL27A1, NUAK2, NRGN, CCDC191, GGA1, CPAP, PRKAG1, AEN, PCED1B, SLC14A2, PLEKHH1, ZNF35, TOP3A, SLC1A5, DACH1, KCNAB2, CEP152, CLK3, ZBTB4, NPBWR1, INS, PRX, SMYD2, EBNA1BP2, HHIPL2, EN2, NHS, FAM194C, BMP3, HEYL, ATOSA, RAX, DUOXA1, B3GNT9, CC2D1A, IFIT1, DDX51, MYCT1, AZI2, ANKRD37, SLC22A6, CPD, SYTL2, FAU, BMAL2, UNC45A, AP3B2, PTPRC, SNX18, TRAPPC9, UVRAG, CIC, GDAP1L1, GABRE, ZCCHC2, GPR62, IGSF11, EMC1, TNR, HUNK, CFAP73, TAAR6, TRIM35, RAB24, KLHL4, POFUT1, LRFN3, SEC23IP, CDX2, FLRT1, ZFP30, PLAC9, AGPS, SMCR8, AFF1, NUDT13, ABCG4, GDA, ESPN, SPATA20, ULK1, ADCY7, MAP3K11, CCDC148, KMT5B, RABL6, AMDHD1, ZNF526, FABP12, EHMT2, ABAT, NAA25, ATF5, CHRNE, MAP7D1, CLASP1, PEX2, KRT16, TMEM161B, RBM6, GOLM2, ASPM, BAIAP2L2, EFHC2, ADCK2, KLF9, SLC18A1, ABO, NHERF2, MON1B, KIAA2013, SEPSECS, MRTO4, CAMK1G, IL23R, ASAP3, TMEM62, TTC24, SLC15A4, TICRR, ESYT1, PDCD11, YTHDF1, LRRFIP2, TJP3, SMAD3, SUCLG1, ABCC8, CDC20, HEPACAM, RTP3, EML5, FA2H, PRSS16, MAP9, MAN2B2, NTN5, EFL1, APOL6, NCKIPSD, L1CAM, PBX2, GPR108, SCARF2, CDH9, CEP78, WDFY1, CMAS, SYNJ2, ETFA, TTC21B, FABP4, ZFR, FIZ1, FBLN2, DOCK5, SCYL3, ZNF624, RNF139, UBQLN1, NRM, RALGAPA2, DEF8, TFAP2D, NMT2, TTC1, ZNF608, TMEM64, ZNF385C, IFIH1, GPR137C, BARD1, SOCS1, CEMIP, IDNK, GTPBP2, GADD45G, EPB41L2, RAPGEF1, MMP1, RTCA, PEX1, A2ML1, ACACA, LOXL2, ENGASE, DLEC1, ELAC2, ZP4, IRX6, ZC3H14, ADGRA2, RSAD1, RBM26, TTLL10, IGSF10, C4orf17, DNAH8, ZNF274, MTG2, ABCC10, PKP1, DSP, TMCC2, P4HTM, ZSWIM9, CAPN7, SDC3, PWP1, USP42, MT1X, NTN1, ASIC4, VASN, MMEL1, PTPRF, ALS2, SOHLH1, DCTN4, RNASE1, TEX13A, VPS26B, OTOG, TENT2, ITGA9, LIPT2, RNASEL, TNFRSF12A, MT-ND2, PCDHB15, DNAH9, HEPHL1, ATM, ANPEP, HMCN1, MOGS, ISX, KDM5A, ALPK2, AP5M1, SPTBN5, TEX9, AKNA, OR56A1, MMP15, PCDH7, ADAMTS16, GAS2L1, HOXB5, CDSN, LRRC27, CRAT, INAVA, BMPR2, ZSCAN23, DRC10, GJB5, NBN, OR10T2, TAGAP, EFCAB6, TRIM28, LBX1, SFXN2, ZSWIM8, ARHGEF12, RAG1, PRSS36, MAST1, CACNA2D2, DDX60, PLA2R1, OR4Q3, PRG2, TDP1, PPP1R12C, C2orf68, ABTB2, EPN2, DBNL, NR4A3, MDGA1, MATN1, KLHL14, AGO2, CEP72, PLAAT4, WNT3A, CCDC181, FGF8, PCDHGC5, CLIP4, FANCM, BRCA1, POLI, OTC, NEK5, S100A5, UBAP2, TONSL, KIF21B, DOHH, SECISBP2L, AK5, NR5A1, NES, SLC16A11, FBRS, MIEF2, ZFR2, S100G, CHRM3, ITSN1, TMEM35B, CAMLG, OBSL1, GPR137B, GCKR, DGAT1, SRSF5, DEPDC1, PRELID3A, DPY19L3, SRRD, MYO18A, SKOR1, NDUFS8, HOXC9, SETD1B, GYG2, HNRNPU, YDJC, DDX55, MMGT1, EFEMP1, STPG3, MX2, STX12, JADE2, SPG11, IMPA2, DHX8, SLTM, GALNT15, HEATR5A, SPATA2L, ATP6V0D2, STRIP2, ANKDD1B, RNF123, CNTLN, BTBD2, ABCG5, LNPEP, DTX3L, P2RY1, PTPRN, CHD5, MEAK7, UBXN2B, NEK4, FAM50B, RUNDC3A, UBA5, DNAH6, CACNA1S, ADAMTS7, TLN2, NXN, SENP6, RPS19BP1, MOGAT2, ITPK1, NDUFB7, MAST4, LSR, CLPTM1L, NQO2, PHRF1, EMC8, OR5T2, CCDC138, VIP, UBTF, CAMTA1, CPT1C, PLXNA3, REXO4, COL5A3, GRIP1, HMGB2, MFSD2A, CXorf58, CD5, NAP1L5, KIAA1671, RTN4RL2, MTCL2, KCNH3, ITPRID2, PPM1M, BAIAP3, CATSPER1, NFIX, HOXA11, CLEC1A, YRDC, RRP8, PAX8, HAPLN4, ZNF235, FLNC, GPRIN3, KRIT1, ARF6, NEDD9, NSF, SP6, USP37, SOX11, TLDC2, DCLK3, FGF21, HSF1, IL12RB1, SUN3, TRPM2, CTDNEP1, HROB, SERPINA10, UNC119B, PITPNM3, PLXNA2, GRIN2B, DNAI1, TSNARE1, FAHD1, EPS8L1, BLTP3B, TMEM106A, DYNC1H1, EFS, USP43, TSLIG1, SUGCT, SYNE1, TXNRD1, LTN1, NXPE4, MAP7D3, FAM124B, CCDC170, CYTL1, CHRDL2, UACA, NRG4, CEP131, CEBPZ, ZNF483, SFRP2, ADGRG5, IL16, FERRY3, NSMCE3, TFPT, USH2A, FNDC1, KCNK2, TMEM87A, WWP1, LTBP4, ILDR2, APBA1, C1orf87, LAMA4, CTSC, CPSF1, LRRC63, GPATCH3, HYI, JAKMIP1, SLC38A11, SEC24B, RNF17, ECM2, IARS1, CBFA2T2, SPEM2, ALPK3, SUPV3L1, ANKEF1, LRWD1, ARID5A, PITPNM2, NT5DC2, ZNF229, CACNA1E, PLCB3, TLX3, RHOV, ELL3, SERINC1, TCEA2, IGFBP3, ABHD14B, MSC, HIVEP1, FBXO28, GALK1, CNTNAP4, SLC32A1, RIN1, ZNF474, TNRC6B, GON7, NDC1, HIVEP3, PIK3CB, DFFB, PDCD2, RLIG1, BCL3, NEU2, ZBTB7C, SEZ6L2, HELB, CDAN1, SPTBN4, KMT2E, PAAF1, SH3TC1, THSD7B, PGF, MORC2, PDGFRL, ACAN, RANBP3, DOP1B, F2RL2, NFKBID, MN1, CACNA1F, ZNF292, TNS2, GPC2, LAMB4, LEPROTL1, HGFAC, DHCR7, F3, VIM, NR1H4, NLRX1, KLC2, TOP2A, RBM10, SLC67A1, OCA2, SCTR, FGF20, PLAA, HCRTR1, CCDC158, GOT1L1, SLC9A9, ZBED11, PENK, ATP11C, NECAB2, ABCC6, MED13, NLGN2, CYB5R1, COL17A1
Column: 41598_2019_53102_MOESM4_ESM.xlsx-PZ-Gene
Caption: fibres in the JH exceeded that in TB by ~15%–20% (Fig. 5C, Supplemental Figure **S3**)  Supplemental file S3

Paper: PMC6853925 (part 5 of 8)
